Paper: PMC4826614 (part 2 of 2)
Source: Rummagene, which extracts columns of genes from supplementary tables. Genes are given as human symbols even where the study used another organism, and not in the table's order.

Column: NIHMS723235-supplement-Table_S7-S13.xlsx-Table_S13_HDAC7_siRNA-GeneSymbol
Caption: and in lysosomal targeting (LAMP1) were reduced, and a few new interactions were gained (**Supplementary Table S7**)
Genes (444): PPP2CA, HPX, SLC25A10, TNFAIP2, CANX, NHERF1, AAR2, HACL2, CHUK, IPO9, KPNA5, NCAPG2, RPL8, PPP2CB, FLII, GFPT1, AGK, MYH1, COPB1, INPP5K, PYGB, SLC25A12, ATP5F1A, PRKDC, RAB5A, ANKRD13A, EZR, PPL, KPLCE, DPM1, PSMC3, UGDH, NPEPPS, LANCL1, IARS1, MYO1B, DYNC1H1, HNRNPM, EEF2, RCN1, PSMD11, DNAJB6, MAT2A, CTNNA1, CALM3, LDHA, SEC16A, TRIM32, PSMA7, EHD1, PKM, ACTN4, VDAC2, MAN1B1, DERL2, GMPPA, PGRMC2, SNX27, SUCLA2, PRDX6, VGLL3, NDUFA9, RNF5, UGGT1, RNH1, P4HB, LAMB3, BAG3, HYOU1, PSMA3, CTSB, QPCT, CDKAL1, CSTA, CCT8, IMPDH2, GRN, CALU, ALDH1B1, TAGLN2, ACSL3, MCM6, LAMA3, PSMA5, SDHA, RUVBL2, MYL9, PSMC5, IGF2BP2, PPP2R1A, RPLP1, PABPC4, PDIA6, THBS2, ESYT2, NAP1L1, PSMB3, HSPA8, CNOT12, ATP5MF, MTHFD1, KRT80, DYNC1LI2, EPPK1, ACSL4, FLNB, PPP6R3, MYH14, PRDX2, PGRMC1, KTN1, LIMCH1, HAX1, RAB3B, NIPSNAP1, MMS19, YME1L1, SCRIB, MVP, EBP, RPL14, ZYG11B, DNAJB12, IGF2BP3, TPI1, MSN, TMEM40, LPCAT1, TGM3, EMD, MYH7, CALML5, NUP205, VTN, YWHAB, ARF4, CALR, KDELR2, ELOC, SLC25A24, PXDN, GOLM1, NHERF2, KRT7, TPM1, MLEC, SURF4, RPL3, XPO1, DSTN, TAP2, GFPT2, AHNAK, COPG1, LMNB1, ATP2A1, ARL1, C1QBP, PCMT1, STT3A, PHGDH, LDHAL6A, NUP210, HSPH1, PDXK, GYS1, ERLIN1, TOR1AIP2, CLTC, PSMC4, ATP5PO, SEC22B, KPNA6, HSPA5, SKP1, YWHAH, TM9SF2, PSMD13, RPLP0, PPP2R2A, SPRR1B, TUBA8, MCM7, LAMA5, MYH9, SLC30A7, PSMC2, YWHAE, RFC4, PTMA, ATP2A3, PSMA8, STUB1, COPB2, DNAJA2, COPG2, ITIH2, KANK2, SLC27A4, PFKM, HUWE1, MYH3, TMOD3, EEF1B2, MT-CO2, RASEF, TM9SF3, HSP90B1, HNRNPC, SRRM1, TOP2A, CPNE1, ELOB, KLHDC10, MYH6, ITGA3, SLC25A3, PSMD14, CDS2, HSD17B4, RPL10A, UBAC2, BAG2, PTCD3, SEC61A1, RPN1, STOML2, RCN2, SERPINH1, PDIA4, MYL12A, PABPC1L, IPO7, MYH10, YWHAG, CAT, MYO1A, ATL2, ECI2, BRAT1, PRKCSH, MYO6, PPP2R2D, CDH1, MYO1C, DHCR7, CCT5, DDOST, ATP5F1B, TPM2, SEC61A2, IPO8, LMF2, RAB18, GRPEL1, RPL28, ATP1B1, RUVBL1, MYH11, PZP, SERPINC1, CKMT1A, RAB5C, TMEM33, A2M, MYH13, RPL37A, GGCT, KDELR1, ACOT9, UMPS, C3, PURB, NCBP1, YWHAZ, SSR4, PSMD4, ATAD3A, GPRC5A, SSBP1, FSCN1, SLC25A13, FBXO21, FAF2, NCAPG, PSMB5, GALK1, MEN1, ATP2A2, CLTCL1, GCDH, HSPA9, AKAP12, PSMA4, RAB5B, RHOA, SFXN3, PSMA1, S100A8, SFXN1, XRCC5, MYH2, TTI1, PSMD3, RPL7, LTF, TF, TUBGCP3, SAE1, HSPA4, FKBP8, DNAJB2, HSD17B12, GART, TNS3, SAR1A, HSPB1, PSMD1, DCTN2, MRPS30, SAMHD1, TMEM43, COPE, MDN1, KPRP, SPTAN1, LMNA, AFG2A, KRT72, ITGB4, ARF6, UBR4, HDAC2, MYH7B, TUBB3, TRIM28, SFN, DSP, PIGS, SLC25A11, AHSA1, HSPD1, CFTR, TIMM50, TPM4, TUBB1, PSMC6, TRIM21, FASN, BSG, ERLIN2, H1-10, SMC4, ICAM1, RPS13, BRI3BP, PFKL, XPO5, LRRC1, FLG2, TUBB6, DHRS7B, MYH4, RICTOR, TAPBP, PCBP2, PIGU, CDH3, RDX, NDUFS1, VCP, CLIC1, HSPA4L, DNAJA1, ADRM1, SLC25A22, PSMD7, TMX3, RPL24, UBXN1, ERAP1, SPTBN1, ETFA, KRT18, EPRS1, RPLP2, SSR1, RPL35A, PABPC3, IL1R2, SLC25A31, PABPC5, APOL2, FHL2, RHOC, PSMD12, TECR, QSOX2, CTPS1, CAD, PCBP3, EIF3F, UQCRC2, MYH8, FABP5, LDHB, RACK1, PLEC, PABPC1, TP53, DLST, HNRNPUL1, OSMR, EGFR, ATP5PD, ATP5MG, CAST, CAV1, SEL1L, CTNNB1, SSR3, AIFM1, RPL5, RAB5IF, ANXA5, PSMA6, CALML3, PRDX1, PPP2R1B, KLHL22, PFN1, ACTN1, MYL6, COPS4, CLPTM1, MAP1B, KPNB1, SPTLC2, TNPO3, LGALS3BP, ENO1, PPP6R1, TGM2, PSMB1

Column: NIHMS723235-supplement-Table_S1-S3.xlsx-Table_S1-Official_Gene_symbol
Caption: form the core CFTR interactome, and represent direct as well as indirect CFTR interactors (**Supplementary Table S1–S3**)
Genes (626): CAPZA1, MYH7, PABPC4, RGPD1, HSPH1, STOML2, EIF3M, RPL24, SERPINH1, AKAP12, SPTAN1, HUWE1, UNC45A, AHNAK, TGM2, GFPT1, AFG2A, LAMP1, STAU1, MYH6, PPP2R2B, RANBP1, RBBP4, DERL2, NTPCR, SPTLC2, FTH1, ATXN10, HSPB1, RPL28, EIF3L, TPM4, SPRR1B, PFN1, PTGES, EGFR, AGK, SSR4, PARK7, LPCAT1, RPN1, ATP5PD, PSMA5, MYL12A, MTOR, SLC25A12, COPG1, DCTN1, SSBP1, CIP2A, RUVBL1, C3, PHGDH, SAAL1, TMOD3, TNRC6B, LMAN2, BAG3, HPX, MCM7, S100A8, A2M, TES, ARPC5L, ISG15, HAX1, FLII, MVP, CCT8, EIF3A, DARS1, ITCH, ABCB7, SPTBN1, PABPC3, ARCN1, LGALS3BP, TRAFD1, STRBP, PSMC6, PJA2, TM9SF3, CTBP2, KRT33A, HRNR, GGCT, GRPEL1, TTBK2, VIM, LAMA5, HSPA4L, CFTR, TUBB6, PKM, MMS19, SURF4, ACADVL, ABCB10, NAP1L1, NOP53, MARCKS, KRT72, MYH2, RPL37A, RACK1, ITIH2, TP53BP1, RGPD4, ATP2A2, NDUFS1, MYH1, EPRS1, SEC23B, CCT4, RCN2, UBR4, YTHDF2, PSMA4, H1-10, PDXDC1, VDAC2, ECI2, EIF3K, ACTR3B, MRPL11, KLHDC10, CTNNB1, ACTN4, UBTF, NDUFA9, PDIA4, FHL1, KDELR1, RPL5, EEF2, NCEH1, PSMA8, CSTA, GDI1, CPNE1, EEF1B2, COPA, DYNC1H1, NCAPD2, TBC1D9B, MAP1B, PZP, ACLY, CAPZB, ACTN3, NCBP2, TUBA8, KDELR2, BSG, GLO1, KRT23, LIMCH1, CNN2, UQCRC1, C1QBP, FHL2, PSMC5, EMD, APMAP, PSMA3, SF3B2, IGF2BP3, YWHAG, RPL34, CLTC, ESYT2, RRM2, ESYT1, RAC2, PPP2CA, DNAJB2, PURB, RAB14, AHSA1, ERAP1, PRPF39, HSPA8, IPO8, PRDX6, TRIM5, TF, MPRIP, RPLP1, NCBP1, PSMD14, FASN, TAF10, RNH1, ARPC1B, CCDC80, ANXA1, DNM2, HSPA5, MYL6, STRAP, PSMC2, PSMD11, SRP14, TM9SF2, PGAM2, EBNA1BP2, DSP, RANBP2, HYOU1, RPL10A, CAST, TMEM40, ACSL4, TUBB3, PSMA2, RAB3GAP2, PRKCSH, VCP, DSTN, XPO1, SLC25A3, LMO7, FBXO21, KPLCE, NUP210, PAWR, PCBP2, MYH11, ARL6IP4, IDH3B, RTRAF, CTPS1, MEN1, SNX27, ANXA5, SLC25A10, THADA, CTSD, GSDMA, SERPINC1, UGGT1, HSPD1, RPLP0, PSMB2, PHB1, BAG2, MYH4, LIMA1, PPP2R1B, GMPPA, DNAJB6, PDIA6, XPNPEP3, RAB5A, PGK1, MYH14, PSMD1, IRS4, TBC1D15, ERH, ICAM1, EIF3F, ALDOA, DBN1, SRSF9, LRPPRC, DNAJB1, EXOC4, IMPDH2, PLD3, DSC1, DERL1, ANKRD13A, RGPD2, PDIA3, CAPN2, ALOX12B, COG6, ITGB1, RASEF, ELOB, SCAMP2, YME1L1, PXDN, SPECC1L, UBXN1, ACTN1, IDH3A, IPO7, RCN1, FLG2, FAF2, CALML3, TAX1BP1, ATP2B1, CCAR2, SMC4, YWHAZ, LTN1, ACTR1A, MYL9, NMRAL1, UBR5, SLC16A1, SFXN1, ATP5MF, VGLL3, IL1R2, TPM1, SCRIB, DBNL, ARPC2, B2M, HSPE1, HDAC2, PSMA7, SAE1, AIFM1, RAB18, SKIC8, PSMB1, DNAJB12, COPB1, MRPS30, ARL1, TMEM165, PSMA6, HNRNPC, MYO1C, UQCRC2, RPL14, CHUK, RAB5B, NCAPH, TP53, IQGAP3, RAB5C, UGDH, PYGB, RPL32, DYNC1LI2, ABCC11, PABPC1, BLMH, MCM6, COPE, TPI1, PSMB3, PDXK, YWHAH, CAPZA2, PSMA1, KPNB1, RPS13, AARS1, LDHA, CCT2, ITGA2, ITGA3, TRIM21, LMNB1, HSPA4, NCAPG, GCDH, SRRM1, KPRP, MYH8, VTN, TECR, KRT7, LMNA, MDN1, CNOT12, SEC16A, ENO1, MRPL41, LDHAL6A, XPO4, MX1, RDX, MCM4, CAV1, PSMD8, PSMD3, TKT, AIMP1, DDOST, CALHM3, CANX, KPNA2, TOR4A, CAT, UPF1, PSMD7, PABPC5, ERLIN1, SLIRP, MYH13, TTC27, SLC25A24, GANAB, HNRNPUL1, IGF2BP2, ATP2B4, VAPB, POLR2E, TARDBP, RPL10, RUVBL2, ATAD3A, FLNB, ABCB8, CLTCL1, RPS12, KRT18, RPL3, QPCT, ZW10, TNPO3, HLA-E, CTNNA1, IDH2, PPP2CB, MX2, YTHDF3, SUCLA2, CCT5, PSMD12, SKP1, PRDX1, TPM2, EXOC7, ACSL3, GPRC5A, SUCLG2, CLPTM1, RFC2, ATP5MG, GPI, SLC25A11, KHSRP, IMMT, KPNA6, MOV10, PTCD3, MYH9, SERPINB12, SEC23A, EIF5A, DAP3, P4HB, MRI1, ATP5F1B, RPL21, MYO6, PRRC2C, CDH1, TPR, UBAC2, SACM1L, NPEPPS, NHERF2, FABP5, IPO9, FKBP8, MYO1A, SFXN3, DCTN2, MAT2A, NHERF1, TGM3, PABPC1L, KLHL22, EXOC8, CALU, CDC37, ALDH1B1, EIF3I, PSMC3, MYO1B, SLC25A31, XPOT, SEPTIN7, MTHFD1, DAZAP1, VCL, ADRM1, HSD17B4, HSPA9, PPP2R2D, EIF3E, SERPINA1, PCMT1, DNAJA2, LANCL1, AUP1, PSMD4, ARF4, ANXA3, PPP1R12A, EPPK1, TARS2, TMOD2, TRIM28, CAP1, MDH2, SSR1, CBR1, PGAM4, FSCN1, TRIM29, PGRMC1, PPP2R1A, RARS1, ACTN2, RFC5, IARS1, PTMA, CDH3, YWHAB, TUBB1, CAD, PRDX2, SMARCC2, PSMB5, ATP2A1, SLC25A13, LDHB, EHD1, MCM2, COPB2, MYO18A, OTULIN, SDHA, TOP2A, HNRNPM, ATP2A3, RPL36, AARS2, DAAM1, PCF11, SAMHD1, PSMB8, ADAM17, UBE3C, ALG1, HSP90B1, KRT80, PGAM1, EZR, PPA1, RPL8, GALK1, SAR1A, SNRPA, HSD17B12, LAMB3, MYH7B, MYO1D, DYM, XRCC5, POF1B, PLEC, MC1R, HLA-F, RPL35A, DPM1, MYH10, CALR, TAP2, PRKDC, EXOSC6, TNS3, SFN, RAB3B, AHCY, ATP5F1A, PSMB4, PSMC4, ATP5PO, LMNB2, TTI1, PYGL, ITGB4, FAR1, ELOC, COPG2, EIF2B4, TAGLN2, MSN, TUBG2, PFKL, SEC61A1, EPCAM, MYH3, GDI2, IPO4, VAPA, TIMM50, AMFR, CLIC1, PPP2R2A, TMEM33, RPL15, LRRFIP2, DNAJA1, GSN, AP1B1, PPP6R3, DES, RPLP2, UBR3, LTF, MYO1G, RPS15, ACTR3, RPL7, LRBA, GRN, ZYG11B, UBA1, SEC24C, SORCS1, PGRMC2, YWHAE, PCBP3

Column: NIHMS723235-supplement-Table_S1-S3.xlsx-Table_S2-GeneSymbol
Caption: form the core CFTR interactome, and represent direct as well as indirect CFTR interactors (**Supplementary Table S1–S3**)
Genes (388): APMAP, CIP2A, RNH1, LTF, VIM, TRIM5, ATP5F1A, SLC25A11, CAPZA2, ELOC, IGF2BP2, COG6, NUP210, NCAPH, ARL1, KPNA2, IDH3A, EMD, MYH8, EIF2B4, COPB2, ALDOA, CAT, ARF4, SFXN1, LANCL1, FLII, FBXO21, SERPINH1, RUVBL1, TTI1, MYO1G, NCAPD2, CCDC80, HRNR, VAPB, DYNC1H1, RPL24, YWHAG, PSMB3, EIF3K, RPL7, CPNE1, SSR4, MDN1, MYO1A, GCDH, XRCC5, MYL6, AARS2, RPL3, MYL12A, RPS12, TARDBP, EHD1, PLEC, MAP1B, RBBP4, GGCT, YWHAH, PABPC4, SEC23B, LRRFIP2, VAPA, RPS13, ENO1, SDHA, KRT33A, EEF2, HSP90B1, IARS1, PHGDH, YTHDF2, COPG1, PABPC1, MYH10, CCT4, PPP2R2D, DLST, KPNB1, CALHM3, IPO8, PPP2R2A, SUCLA2, MYH7, A2M, MTHFD1, PSMC4, MYH3, MYH13, STOML2, LAMP1, ACTR3B, TBC1D15, HUWE1, QPCT, HSPA4L, EXOSC6, PSMA6, XPNPEP3, SAE1, EIF3I, CTNNA1, EXOC4, GSDMA, SSBP1, MARCKS, LAMA5, TGM2, CLTC, XPO1, RPLP2, SUCLG2, HSPH1, LMO7, LTN1, ANXA1, EPPK1, SACM1L, ARPC2, DES, SPTBN1, EGFR, CTPS1, SLC25A3, SEC23A, AP1B1, RCN1, FASN, ARPC5L, PKM, RPL32, ATP2B4, RPL21, ECI2, ABCB7, SPTAN1, PGRMC2, IDH3B, RPL28, KPRP, MYH14, RACK1, TPM1, CALR, IPO4, NPEPPS, NHERF1, TES, CCT2, PAWR, PGRMC1, HYOU1, NHERF2, NCAPG, TIMM50, PJA2, TPM4, HSPA5, PSMC3, ESYT2, CAP1, GPI, TM9SF3, AHNAK, KRT23, SPTLC2, HSD17B12, HSPA9, DSP, UBR3, PSMA5, RPN1, TOP2A, DSC1, EEF1B2, ANXA3, CFTR, BAG2, IGF2BP3, PSMC2, SLC25A24, RANBP1, P4HB, EPCAM, KLHL22, PPP2CA, UBR5, PPP2R1A, PYGB, XPO4, TPM2, TUBB3, LRBA, SNX27, SLC25A31, PPP2R1B, DERL1, RPL5, TUBA8, CSTA, LIMA1, TAGLN2, ACSL3, IRS4, TMOD2, ERAP1, DYNC1LI2, HNRNPC, ATP2B1, RGPD4, TMEM33, PCF11, RCN2, VCL, TARS2, UNC45A, RAB5C, PABPC5, SAAL1, NAP1L1, CTNNB1, GRN, DNM2, FKBP8, TUBB6, LMNB2, ATP5PO, PCBP3, HNRNPM, SPRR1B, MYO1D, MRPL41, LMNA, PCMT1, UQCRC2, RUVBL2, MYH2, UBR4, HSPE1, BLMH, RPL14, DNAJA1, RAB14, ATP5F1B, DAAM1, MYO6, TNPO3, HNRNPUL1, PZP, SFN, PPP1R12A, NMRAL1, C1QBP, SRSF9, LPCAT1, TRIM29, DNAJB6, ACSL4, S100A8, PDIA6, RAB5B, MYH4, MYL9, TUBB1, UBE3C, EXOC7, SMC4, RPLP0, KRT72, TRIM28, MSN, PRDX6, GPRC5A, AIFM1, YWHAE, DCTN1, LDHA, IMMT, YWHAB, FABP5, ADAM17, CAV1, SKP1, XPOT, LGALS3BP, CDC37, CCT8, GRPEL1, MYO1C, DNAJA2, ALDH1B1, ATP2A3, VCP, PPP6R3, MTOR, RPLP1, ATP2A2, ACTN4, MRI1, PRDX2, KRT7, TGM3, ELOB, TECR, ALOX12B, FLG2, HSPD1, CCT5, DARS1, LIMCH1, PSMA1, MRPS30, AARS1, KHSRP, MYH6, ITGA2, LMNB1, ATP2A1, CAD, TMOD3, PABPC3, PPP2CB, THADA, ACTR1A, EXOC8, RANBP2, POF1B, TTC27, TBC1D9B, KRT80, PGK1, MYO1B, ANXA5, SPECC1L, DBN1, MCM4, IDH2, IPO9, NTPCR, FHL1, SCAMP2, DBNL, SRRM1, TRIM21, RAB18, PABPC1L, PTMA, TPI1, TF, ACTN2, PFN1, SLC16A1, C3, ACTR3, DYM, KPLCE, SLC25A13, MCM6, YWHAZ, CAPZA1, MYH1, AHCY, IMPDH2, PDIA3, ATXN10, RASEF, IPO7, TP53BP1, DDOST, PSMC6, MCM7, PSMA3, RAB5A, MYH11, MDH2, ARPC4, PFKL, ACTN1, EPRS1, MYH7B, PRDX1, HPX, RPL8, MYH9, HSPA8, HSPA4, SF3B2

Column: NIHMS723235-supplement-Table_S1-S3.xlsx-Table_S3-GeneSymbol
Caption: form the core CFTR interactome, and represent direct as well as indirect CFTR interactors (**Supplementary Table S1–S3**)
Genes (518): HSPA8, AMFR, TUBB1, RUVBL1, NCBP2, KPLCE, SSR1, COPB1, CAST, MYH8, ELOC, ITGA2, MRPS30, TIMM50, PGAM4, EIF3K, FTH1, FBXO21, SLC25A12, PPP2R1A, HSD17B12, KPRP, TAF10, GANAB, ACTN4, ERH, PYGB, MAT2A, ABCB8, PPP2R2B, DERL2, PGRMC1, XPO1, SRRM1, MYH6, KPNA2, SKP1, MPRIP, UBR4, DAP3, SRP14, KLHDC10, PABPC3, BAG3, MYL6, ICAM1, PSMA7, IARS1, PSMA6, CTSD, XPO4, DSP, EXOC4, LGALS3BP, PRPF39, SLC25A3, LIMA1, PARK7, LAMA5, DNAJB1, SAR1A, PSMA5, PZP, H1-10, DNAJA2, ARL1, HNRNPM, TRIM29, PTMA, MYO1C, TECR, PSMB3, HSPH1, ALG1, RPL7, PURB, PSMC6, DCTN2, TRIM21, MCM4, PLEC, PRDX6, RAB5B, LDHAL6A, VCL, DNAJB2, ARF4, LANCL1, IGF2BP3, DYNC1LI2, CDH1, IMMT, LMAN2, PSMA3, RBBP4, TPI1, UBR5, AUP1, CNOT12, PDIA3, CAPZA2, IQGAP3, PSMB2, STOML2, CLTC, PPP1R12A, VCP, SERPINA1, RNH1, PYGL, PKM, TTC27, YTHDF3, DPM1, EIF5A, EHD1, IMPDH2, SLC25A24, CSTA, MYH9, EBNA1BP2, RPS15, IPO7, FSCN1, SERPINH1, CCT8, EZR, ARPC5L, PGAM1, SPTAN1, CAPN2, KRT80, ATP5PO, HPX, SCAMP2, YWHAE, COPG1, UNC45A, TARDBP, SPRR1B, MYL12A, HDAC2, ARL6IP4, KLHL22, SFXN3, HSD17B4, RPL36, PFN1, PPP6R3, RARS1, DNM2, KDELR1, PSMD4, PTGES, PSMB4, YWHAZ, PSMD3, ACTR3, CDH3, SMARCC2, PRDX1, P4HB, RPL10A, ABCB10, PABPC4, BAG2, HSPD1, QPCT, ACLY, SKIC8, TKT, ANXA1, PCF11, IPO9, SAMHD1, RPS12, PSMC4, MYH2, COPB2, ATP5F1A, EXOSC6, UBE3C, IGF2BP2, ITCH, EPCAM, ATP2A3, PGAM2, A2M, AGK, KPNB1, VDAC2, RAB18, AP1B1, YWHAG, SLIRP, CPNE1, MCM6, RPL3, RPL21, UBA1, TM9SF2, LPCAT1, SORCS1, SMC4, TM9SF3, OTULIN, PSMD12, RCN2, ACTN1, MYH1, YWHAB, TGM3, HSPA4L, TRAFD1, MVP, THADA, GRN, ABCC11, ESYT2, CAV1, SDHA, EIF3M, RACK1, TF, DBNL, ANKRD13A, C1QBP, POLR2E, EEF2, IL1R2, EGFR, LDHA, PCMT1, RCN1, HSPA9, UPF1, TOR4A, TPM2, RPN1, PFKL, NPEPPS, MYH13, RPL34, MRPL41, ATP5PD, ZW10, RPL5, PSMD7, RPL37A, ATP2A2, MSN, YWHAH, PDXDC1, CTNNB1, CTPS1, CNN2, CCT5, HRNR, CCT2, ACSL3, PPP2R2D, CCT4, SEC16A, PABPC1L, TES, DNAJB12, MYO1B, IPO4, PLD3, SFXN1, MYH3, DLST, ANXA5, LAMP1, DDOST, RASEF, HYOU1, EIF3A, STRBP, RPL32, TPM1, SFN, NCBP1, SEC23A, LRPPRC, MOV10, PGRMC2, ACTR1A, PSMA8, AKAP12, CAPZA1, NAP1L1, PSMD8, DNAJA1, EIF3I, SEC24C, MYH7, ISG15, TNS3, ANXA3, RAB5A, MYH7B, SLC25A13, DSTN, PHGDH, DCTN1, SSR4, XPNPEP3, MAP1B, PPP2R2A, DYNC1H1, PHB1, TUBG2, PGK1, LDHB, FABP5, PDIA6, CTNNA1, NCAPH, YME1L1, SLC25A10, SNX27, SNRPA, MYO6, NDUFA9, PSMB1, HSPE1, RAB3B, SPTBN1, MTHFD1, TP53BP1, VAPA, RPS13, ACTN2, TUBA8, MRPL11, XRCC5, TAX1BP1, MYH14, SPTLC2, CHUK, MARCKS, AHSA1, ERLIN1, ACSL4, CTBP2, UGDH, CAD, TTI1, RAB3GAP2, MX2, SERPINC1, APMAP, BSG, MYH11, NHERF2, MYO1A, TAGLN2, TMEM165, AIMP1, TMOD3, EPPK1, AHCY, KDELR2, PSMC3, VAPB, EIF3E, PAWR, GRPEL1, ITGB1, ESYT1, NUP210, ZYG11B, AHNAK, SCRIB, COPA, SRSF9, PTCD3, UBXN1, DAZAP1, RPL8, TGM2, CBR1, LMNB1, KHSRP, LMNA, DSC1, C3, PPP2R1B, HSPA4, HNRNPC, TP53, PSMD14, MYO1D, COPE, CDC37, MYO18A, GFPT1, RAB5C, MCM7, CFTR, RAC2, RPL15, ALDH1B1, ATP5MG, UGGT1, HSPA5, MYO1G, RUVBL2, GDI1, NOP53, PABPC5, PXDN, RPL14, RPLP2, PSMA1, PSMA2, MMS19, LIMCH1, PRDX2, SEC23B, CALML3, ERAP1, SF3B2, KPNA6, SPECC1L, DARS1, GPI, SSBP1, SLC25A31, RAB14, RPLP0, NCEH1, RPL24, LRRFIP2, ATP5F1B, ENO1, ATAD3A, AFG2A, TNPO3, UBAC2, CCAR2, LAMB3, TUBB6, FAF2, VIM, DBN1, FLII, CALR, CAP1, PPA1, TOP2A, LMO7, UQCRC1, TUBB3, PPP2CA, UQCRC2, EEF1B2, PSMB5, CCDC80, ELOB, RFC5, CLPTM1, VTN, NTPCR, TMEM33, NCAPG, ECI2, RPL28, POF1B, DES, DNAJB6, PPP2CB, LMNB2, MCM2, PSMA4, ALDOA, PSMC2, KRT7, TMOD2, HAX1, TBC1D9B, ITGA3, PCBP3, FLG2, MYH4, MYL9, LTF, RPLP1, ITGB4, SURF4, FASN, PDIA4, TPM4, DERL1, PABPC1, PSMD1, LTN1, EPRS1, MYH10, RFC2, TPR, GLO1, RTRAF, FKBP8, HSPB1, EMD, PSMD11, ATP2A1, TRIM28, HNRNPUL1, KRT72, HSP90B1, CALHM3, PDXK, PRRC2C, SLC25A11, GCDH

Column: NIHMS723235-supplement-Table_S4.xlsx-Comparison_to_Wang_et_al_2006-This_study
Caption: e. Comparison between the CFTR interactome reported by Wang et al.11 and this study (**Supplemental table S4**)
Genes (38): KPNA2, LGALS3, SPTLC1, XPO1, CSTB, HSPA5, PSMD2, DNAJA1, NHERF2, CALU, UBB, HSPA6, AIFM1, TMEM43, TFG, HSPD1, PPP2CA, PPP2R1A, UBC, S100A7, BCR, RYR2, SQOR, HSP90B1, THEM6, LMNA, B3GNT9, PSME2, UBE3A, ELOB, CSE1L, AHSA1, CFTR, IPO7, HSPA1B, RCN1, S100A9, HSPA1L
